Paper: PMC10652102
Gene lists read by software from the paper's tables and supplementary files (Rummagene). Names were converted to human gene symbols, whatever the organism studied; row order is not kept.

Column: mmc3.docx-0-Acronym; mmc2.docx-0-Acronym
Genes (5): COL4A1, COL4A2, GAPDH, RPL4, RPLP0
